Source: Rummagene, which extracts columns of genes from supplementary tables. Genes are given as human symbols even where the study used another organism, and not in the table's order.

Genes (97): MCM4, MCM6, UNG, TACC3, AURKA, CKAP2L, TOP2A, DLGAP5, TTK, UHRF1, PIMREG, POLA1, CASP8AP2, MKI67, GTSE1, CCNB2, CDC45, NCAPD2, KIF20B, RAD51AP1, RFC2, CKS1B, CKS2, RAD51, NEK2, UBE2C, ANP32E, G2E3, PSRC1, CDC25C, LBR, CENPU, CHAF1B, GAS2L3, MCM5, CKAP2, CLSPN, NUSAP1, CDCA8, SLBP, CENPF, MCM2, NDC80, BUB1, GINS2, CDCA7, ECT2, TPX2, CBX5, POLD3, TUBB4B, TMPO, BLM, PRIM1, DTL, NUF2, E2F8, FEN1, CDC6, SMC4, RRM1, BRIP1, ANLN, TIPIN, CTCF, RANGAP1, RPA2, KIF23, KIF2C, CENPE, MSH2, BIRC5, CKAP5, HJURP, PCNA, TYMS, RRM2, UBR7, ATAD2, CENPA, USP1, WDR76, KIF11, HMGB2, EXO1, AURKB, JPT1, CDC20, DSCC1, HELLS, CDCA3, CDCA2, CCNE2, GMNN, NASP, CDK1, HMMR
Column: 41467_2019_13382_MOESM5_ESM.xlsx-ST3_cellcylesignatures-Supplementary_Data_2_Table_of_cell-cycle_genes
Caption: and Alstem (AS, male)) and two obtained from human healthy donors (N1, female and N**2**)  Supplementary Data 2

Genes (1586): CUTA, CRYL1, COMMD6, SCP2, MTCH2, MARCKSL1, FAU, ARPC2, CHRNA1, YWHAH, HTRA1, TGIF1, COL14A1, TLE1, NDUFB9, CENPF, RPL13, SKA2, COL5A2, VAT1, FTL, KIRREL1, MAL, HNRNPAB, IL13RA1, PGK1, HGD, PRSS35, RAB11B, ATP5MK, ANKRD11, NSD2, RPL34, ATP5MJ, ACTC1, PCBP1, SRSF2, NBEAL1, MAP1A, GNG5, STMN4, ERICH1, MRPL32, MAD2L1, RTF2, HNF1B, RBM47, RPS26, GDI2, PDE4DIP, SNX6, ITM2C, PCDH7, DMAC1, CD74, AKR1A1, GSTP1, MYL6B, ZNF207, DPY30, RND3, EIF3J, RAN, ANXA2, CHMP2A, BAX, KDELR1, ATRAID, LMOD3, KHDRBS1, ANK2, RBX1, ENO3, HAPLN1, RAC1, AURKB, HINT2, WT1, CAMTA1, WRNIP1, TOMM20, TMSB10, CHCHD6, PARM1, B4GALT5, CKS1B, GLRX, PNKD, KIF5C, HNRNPA2B1, HSPG2, RPL17, CISD1, ANP32E, S100A10, SVIP, MT-ATP8, NDUFC1, HSP90B1, DES, CKAP4, MIA, RPL7, PTPRO, MCTS1, TIMP1, KPNB1, SRM, FADS2, AP2A2, NEXN, ACTG1, SPRY1, SKP1, COXFA4, RPS10, NUSAP1, DNER, RIDA, LRPAP1, RBM25, HOOK2, COL21A1, SGO2, CCDC167, RNF181, HMGB2, COA3, RPL36, PAPPA, MT-ND3, VPS35, TSPAN4, COL27A1, C12orf75, NUDT3, PLEKHJ1, ETFB, PPIC, LMNB2, DDX5, TACSTD2, MFAP4, MTDH, TPT1, PUF60, PBK, FUS, DDR1, ELAVL4, CCND1, ANXA1, HNRNPH3, RPN2, C19orf53, YWHAZ, SCAND1, PLOD2, PTTG1, TBCB, CCNG1, CHCHD5, CPXM1, MKI67, NDN, UBE2C, LPAR4, RBM24, ATP6V1G1, CLIC5, MAGED2, LUM, RHOC, VCAN, BTF3, SNORC, LAMB2, EZR, DAD1, RTN1, LBR, BOC, ACAN, ITIH5, MRPS21, ERBB2, ID1, CHD9, TPM1, ACADVL, RBPJ, ASAH1, HNRNPDL, MRPL51, DPYSL3, ASS1, GABARAPL2, RPL24, RCN2, RPS16, TCF12, ATP5F1E, MAB21L2, MMP24OS, RGS14, BZW1, COPE, TMEM50A, EIF6, CDKN1C, HOOK1, SPP1, TAX1BP1, EPYC, ATP5F1B, NDUFB8, CDH11, MZT2B, NEBL, OCIAD2, RACK1, SMARCA4, UBL5, SRP9, CNKSR3, TNNT1, SQSTM1, S100B, PRDX2, ARF4, MAGED1, PCBD1, COX7A2, BORCS7, DST, APOE, MSMO1, DCT, CCDC198, RPS18, UBE2S, CLDN6, SELENOP, PDLIM4, CFL1, CLIC1, MT-ND2, DUT, TOP1, HINT1, SNRPD1, CSNK1E, ERBB3, PDCD6, PEG10, BRI3, MRPL57, CLDN7, DBI, NUDT1, TXN, FAHD1, BCAN, AKR1C3, MECOM, RPS15A, STAG2, RHOA, COX7C, MORF4L1, PPP1R1A, FLRT2, PKP4, IDH2, ILF3, RPL22L1, PTPN13, LTBP1, ERGIC3, HNRNPD, RPL21, TNNC2, TNPO1, RPL37A, DNAJC1, SOST, RPS5, ZFAND5, ACO2, ZNF292, CDK2AP2, CRMP1, HMGA2, LAMB1, TMSB15A, CARHSP1, PCBP4, S100A1, TMEM59, SPCS2, MGST2, GUK1, GLS, ARHGEF3, MYH9, TNRC6B, PPDPF, HMGCS1, CAPN6, RNF5, SNRPB, COL9A1, RSRC2, RAB5C, RPS17, DDAH2, C21orf58, UBE2T, HMGB3, ATP5MC1, MSI2, TMPRSS4, NMT1, COL6A1, SLC25A6, TCEAL4, GPM6A, MATN3, FOXC2, KIF12, TCEAL3, PCNA, STK26, HMGN3, EMX2, BLOC1S1, HSPB1, RTN4, HNRNPUL1, SPOCK2, HSP90AA1, SFRP1, CALR, RPS27, GSTK1, TIMM13, SPARCL1, PDIA6, CD24, TIMP3, PXDN, PLA2R1, CDC42, RPL32, ADAMTS1, TMPO, RDX, MYL12B, NOP53, NDRG2, PNISR, NFIA, B2M, TSC22D3, CD164, PPIG, PAIP2, LIMCH1, AOPEP, COL9A3, SMC6, EIF3L, CERS2, EIF2S2, SOX6, YWHAQ, JUN, CBX5, TMA7, NDUFA13, ARHGAP5, ZDHHC9, PLP1, SELENOM, CKB, ENAH, DDR2, SLC12A2, RPS7, NOP10, RPS20, MDH1, AKAP9, MAFB, PLAC9, INSR, H2AX, ATP6AP2, FBN2, DPM3, PKM, SYNE2, AUTS2, PDLIM7, COL5A1, TGFBR3, EPCAM, FMO1, RPL27A, FAM133B, GRN, ACSM2A, COX14, CPE, RPLP1, SOX4, IFITM2, PRDX6, STAC3, RPSA, EZH2, RPS9, EI24, LSM7, MYOG, TYMS, MYL1, HDLBP, EIF4A1, SQLE, TMEM123, LDHA, ETS1, HOXD8, MYL6, EIF3E, EDNRA, QPRT, BCAP31, CST3, NELFE, C5orf15, RHOBTB3, LDHB, SMIM14, SIRT2, JAM3, TALDO1, LPP, CD151, RTL8C, PLXNB2, RPL23A, HP1BP3, PCOLCE, GOLIM4, ARL6IP1, SCD, SSRP1, THBS1, GATA3, CYB5R1, DCN, TBCA, RPL18A, TMEM97, HMGN2, TPM3, HELLS, CCNG2, BCAT1, SELENOK, LMAN2, TPI1, CHD7, WFDC2, SDC4, SYNPO, TSHZ2, NDFIP1, SCRIB, SNRPN, MLLT11, EIF5, EIF3M, EEF1D, ANXA11, CNN3, NDUFA6, NDUFC2, VASH2, PPP1R14B, UBA1, ADD3, MINDY2, OST4, BEX4, MYH3, PRRX1, HOXA10, ATP5PD, H2AZ1, CTSD, FTH1, ELAVL2, EBF1, RPL26, POLR2L, ATOX1, CALD1, EMC10, PCLAF, ARLN, RBMS1, CSTB, NHLH1, SBSPON, NID2, SERBP1, MMP2, CCDC34, MGAT4B, ECHS1, NEU1, RPAIN, MACF1, NEFM, QKI, CLDN3, RPL14, MEF2C, ZFP36L1, ANXA5, TMEM176B, GNG11, S100A14, TUBB2A, PSMD8, PFDN5, CYB5A, SLC39A5, HES4, MEAF6, FADS1, RTRAF, RAB11FIP2, SOD1, IFI27L2, BEX1, RPS27A, ZIC2, ID3, DTYMK, TFAP2B, LGALS3, NFIX, CYCS, CYBA, HSPA5, ID2, MYOD1, IGFBP5, OLFML3, SVIL, PMEL, COL1A2, BCL7A, AP2B1, ARID1A, PFDN4, DSTN, ST6GALNAC3, RPL15, CADM1, CBX1, UQCC2, GTF2I, H2AZ2, USP18, TCF21, PDGFRA, DNMT1, MT-ND4, FOXP1, RPS8, CLIC4, PDLIM2, RPS11, DAAM1, EGR1, CENPE, UBA52, IER2, COX5A, RPL28, ATP1A1, SLC12A1, BIN1, RPS23, SF1, VAMP8, HADHA, DSEL, UBC, PSMA2, PDLIM3, SURF6, SEC62, TCF4, UCHL1, AGRN, FBL, KPNA2, FKBP10, ECH1, SLF2, GSTA4, C19orf81, FLNC, LRP1, FGFR1, TXNDC17, ATP6V0E1, MAP4K4, CCN2, CETN3, SEC61G, RBM3, MT-CO1, BBX, SUPT16H, COL9A2, RPS24, MEGF10, FIS1, CD81, PDGFRB, ANP32B, CBX6, AMN, DAB2, PABPN1, RABAC1, ATP1B1, EIF1AX, SLC25A5, MT-ND4L, TUBB, NDUFA5, UQCR11, DPYSL2, SFRP2, NUCLEOLIN, COL11A1, NASP, CSPG4, ARRDC3, PGD, EPHX1, ADAM10, NUDT4, VAV3, PPIB, CALU, PLAC1, RPL23, NHP2, CRYAB, VPS28, ERP29, SPARC, MACROH2A1, SPCS1, TMED4, GSPT1, LMO4, SEMA6B, ENTPD5, ACAA2, HLA-A, MAP1B, MEIS2, MYL12A, TPX2, FDPS, LGR4, IRF2BP2, TRPS1, TMED2, CD46, SMIM1, MIF, USP22, SSR2, ATP5MC2, SCAF11, MRPL41, PURB, NES, MAP3K1, NPHS1, PPP1CA, PARP1, CD9, COX6B1, RPL13A, MATN4, OSTC, AGPAT2, PFN1, PAPSS2, MPST, NPHS2, TPPP3, PSAP, NIPSNAP1, PLS3, ZNF462, HOXA9, CIAO2B, IER3IP1, LTBP4, THSD7A, RPS14, FAM171A1, CD99, AIF1L, RPL30, SDCBP, SGCA, LAMTOR1, PSMD14, DEK, PRRC2C, MT-CO3, LRRK2, SRSF11, SMC1A, TES, NR2F1, DDX10, ECRG4, EID1, TRIB2, FABP5, FLRT3, ATP6V1F, YWHAG, RERE, TMEM176A, PLIN2, HNRNPK, GDI1, PAX2, RPL37, ATP5ME, COL6A2, ZKSCAN1, MRS2, CXCL14, COX8A, NFE2L1, SNAI2, RPL11, TXNIP, PLD3, YWHAE, SDC2, PPP1R16A, BGN, SRGAP1, SPTBN1, SMARCD3, MDFI, P4HB, BPTF, RPS3A, SNX3, PSENEN, SESN3, CFDP1, CETN2, SMIM24, DYNC2LI1, TMEM141, TNNT3, MYL9, CYB5R3, DCTN3, ITGB3BP, PTPRF, PPCS, GNB1, MAF, MGMT, EIF4A2, INPPL1, JAG1, ATRX, RBFOX2, CTNNA1, LTBP3, RPL36A, GADD45A, NUPR1, CHRND, DNAJB6, SH3GLB1, OCIAD1, IMPA2, GATM, KRT8, BKGD, TTN, LRRFIP1, DMKN, RGMB, ZNHIT1, STON2, ARL4C, CDH6, AKAP12, FSCN1, HPN, SIX1, UGT2B7, ARL6IP4, YWHAB, CENPW, HSPE1, UQCRB, BLCAP, STMN1, ARMCX2, ARPP21, CDC20, STX3, CTSC, RPS2, COL11A2, CIRBP, ELOB, RPL3, S100A11, MUC1, EDNRB, ELAVL3, PGAM1, PSMA7, CTDSPL, RBMX, CLDN4, SCUBE3, UBXN4, HMGN1, RPS19, BDH2, NCAM1, DCX, HDAC2, PTH1R, DPP4, TNNI1, TCEAL2, TUBA1B, ITM2B, RNF145, AIG1, HNRNPR, RPS15, ATP6V0B, SNRPD2, ASPN, IGF2, NT5DC2, FOXC1, DDX17, ARL6IP5, SORBS2, PFN2, NONO, CALM2, SMC2, S100A16, NOVA1, EPHX2, CCDC80, MIEN1, CMC2, ATP5PF, PTGDS, SERINC1, DLK1, ATP5IF1, TIMP2, STT3B, MMP14, CKAP5, MT-ND1, TIMM17B, ANXA6, CD59, BANF1, COL16A1, TFAP2A, HOXA7, RPL35, RRM2, GPM6B, UQCRFS1, DYNC1H1, CEBPD, ARID5B, ARHGAP28, GAS2, CSRP2, NOTCH3, CYTL1, AMD1, STMN2, EEF2, ZFHX4, TRAPPC6A, LRRN1, SYAP1, TPM2, RAB7A, PTMA, RPL29, LSM3, MPC2, GPC6, TMEM219, EFHD2, NARS1, ACTN2, PABPC4, EIF4G2, VMP1, CCN1, MID1, MGST3, TSPAN12, RIPOR1, CFL2, IGFBP2, TNNI2, COX4I1, PSME2, MSRB1, RPL39, UGP2, DBN1, RPL22, DDX24, NREP, RAB25, UGCG, ABRACL, MICOS10, EIF3A, MGLL, RPS13, SSBP3, HNRNPM, KTN1, RPL27, SLC25A39, UGT8, DHX36, ATP5MF, EMILIN1, CD63, ALDH6A1, METTL9, PTTG1IP, IVNS1ABP, MYEF2, RPL7A, EIF1, SSR3, NSG1, PLEKHB2, PMP22, H1-10, PHPT1, TUBA1A, NDUFS5, VGLL4, CYC1, REEP5, CCNB2, LMNA, SMC3, ITGB1, FXYD2, PTPRA, COL1A1, PRC1, SAP18, TNFSF10, CCNI, CGNL1, BTG1, LGMN, GSTM3, TNNT2, FABP7, TTC3, TERF2IP, RAB3IP, SF3B1, GYPC, CD44, MAGEF1, TMEM106B, FIBIN, LRP2, TTLL7, EIF3H, TTYH1, CARMIL1, ARHGAP29, TSPAN1, MARCKS, RBM39, RPS29, NDRG1, CLCN5, GHITM, IL32, ATP5MG, CDH16, LGALS2, WASF2, RHEB, ATP1B3, HMGCR, CSNK1A1, PDIA4, PSMB4, SPATS2L, PALS1, HIPK3, JUND, NPM1, ZFP36L2, RBM8A, LAPTM4B, PGRMC1, NICOL1, LAMA5, IGFBP4, DYNLT1, TNS2, ITM2A, COL18A1, HNRNPA0, TCEAL9, SPDL1, NEB, PSIP1, RPL8, SOD3, DYNLRB1, TSPAN3, CKAP2, SPG21, RPL31, LSM4, KRT10, GAP43, TPR, NDUFA3, RPL9, CITED2, SPTAN1, RPL26L1, FCGRT, GOLM1, FGFBP2, WLS, PAX8, GNAS, BRD2, EIF1B, PRDX4, METAP2, RPL10, ID4, COA4, NDUFB4, VAPA, COX5B, ZEB2, JPT1, CCND2, PPIA, GADD45G, COL4A2, TUBB2B, BRK1, SMS, PTPRS, SMC4, S100A13, FKBP2, MIS18BP1, TMEM256, TCEAL8, ARSD, MFAP2, RPS12, PRELP, NDUFA2, KLHL41, RPL38, SEC61B, ENPEP, SUMO2, C1QTNF3, COX20, CELF2, HNRNPA1, FSTL1, TMEM147, CNDP2, FOXD1, NDUFB10, CNMD, TAGLN3, DNAJA1, EIF3F, TKT, TUBB6, POSTN, ANXA4, PSME1, EFNB1, TSTD1, SRSF3, RAB2A, PDZK1, STMP1, EEF1A1, LSAMP, ROBO2, SOX8, UGT3A1, SON, CRTAP, BASP1, DSP, PSMC3, DYNC1I2, SMIM30, CHRNB1, AIF1, RAD21, ARL3, NACA, MICOS13, UBE2E3, H3-3B, ODC1, DUSP23, KDM5B, DAZAP2, BUB3, NDUFAF3, BBLN, YBX1, SARAF, NR2F2, GAS1, MT-CYB, TMED9, S100A4, MYDGF, BCAM, BST2, FMOD, NUCKS1, HMGB1, ALDOA, GPC1, COL4A1, VAMP5, TMEM205, MYL4, AURKAIP1, LSM5, COX7A2L, FDFT1, PSMB1, DDN, SLIRP, CDV3, COL12A1, SCRG1, PPP2R1A, SRGAP3, SEZ6L2, RASSF4, KLHL13, RBPMS, IGF2BP2, SNRPF, IL11RA, SERPINH1, GTSE1, PTBP3, ARPC3, CKS2, BEX3, RRM1, PLTP, PRMT2, RPL35A, SUCLG1, RPL6, MT-ND6, ARF1, UQCRQ, ERBB4, FNDC5, RPS4X, NME4, PHF6, MYO9A, GPC3, PBX1, POLR2J3, MAP6, RPS3, EFNA5, TOP2A, MT-ATP6, MRPL33, CMTM6, MME, TMBIM6, CUBN, VAMP2, SRRM2, ANK3, USP11, MDK, NIT2, PALLD, KIF1B, ATP2B1, SET, ANAPC11, CLDN10, KIF20B, GPX4, MAP2, HIGD2A, KCNJ15, TAGLN, PITX2, CANX, GCHFR, NAP1L1, ZNF503, APRT, SRP14, CDH15, TMSB4X, ELN, RAB11A, PRDX5, MYO6, RPL18, COL3A1, GAMT, SRSF5, RPS28, STARD10, LAPTM4A, KRT18, MLLT3, TRA2B, SLC3A1, AP3S1, CALM1, DLGAP5, LIMA1, QDPR, DLL3, TMED10, UQCR10, PSMC1, SERPINF1, HNRNPU, LUC7L3, HTATSF1, HSP90AB1, TACC3, ITGA10, RANBP1, RPL36AL, PPP1CB, FXR1, KLC1, GMDS, SINHCAF, TUBA1C, EBP, MORN2, NPW, HES1, KGD4, CHCHD10, CALM3, EMP3, SIVA1, CYS1, EDIL3, TRIM28, MT-ND5, NDUFA1, CAPG, COX17, KIF5B, RTF1, NRK, NDUFB7, SPINT2, RFLNA, PRR13, BCLAF1, TPM4, GPX3, HMGA1, KATNBL1, VIM, TMEM52B, DDX21, PEBP1, CAMK2N1, XRCC5, DNPH1, BNIP3L, CTHRC1, RPL10A, RPS6, NINJ1, APP, ACTA1, MYO10, UCMA, NDUFA11, ITGA3, NCOA1, NDUFV3, ITPRID2, RPS21, CRABP1, ACAT1, RHOB, PTGR1, MATN1, GSTO1, KRT19, ILF2, ARMCX3, OAF, TJP1, FZD3, N4BP2L2, TSC22D1, WWP2, GAPDH, LAMTOR5, RDH11, UQCRH, DACH1, NFIB, FARP1, HNRNPA3, ROBO3, PCSK1N, PTPRD, OGN, SOX2, XBP1, PAIP1, MLANA, DCDC2, COL2A1, H4C3, NENF, ZRANB2, IFITM3, FLNB, COX6C, ZNF704, CLU, ZC3H13, ADI1, TSPO, FYN, EEF1B2, SAT1, PLPP3, RPLP0, ACTB, CAPN3, NSA2, VEGFA, MYL11, COTL1, CAPZA2, IGFBP7, RPN1, MGP, FNBP1L, TUBB4B, RUFY3, AP1S2, ACOT13, TCF25, FAM162A, SFPQ, RPL41, FRZB, MXRA8, ATP5MC3, CYSTM1, EDF1, CAPNS1, BSG, PRKDC, CXXC5, SH3BGRL3, PTN, RPLP2, MITF, TOMM7, PERP, TYRP1, GLIPR2, RPL5, ZNF106, CRABP2, PTGES3, C12orf57, UBB, MSRB2, ARID3A, RPL4, CIB1, SOX11, SLC44A4, GSN, NHERF1, RRBP1, CBX3, FGF7, AKIRIN1, MEX3A, OAZ1, WSB1, FN1, CREB3L2, NME1, GTF2H5, SRSF9, TMEM14C, ENO1, ERH, METRN, ATP5F1D, CXADR, UTRN, MIDN, CDK1, CAP2, ARHGEF12, YBX3, AK4, COX6A1, TMCO1, S100A6, ARF6, CCNB1, PRSS8, COX7B, CHD4, TMEM134, CNIH4, PTOV1, RPL19, SLC27A2, CHCHD2, BIRC5, SH3BGRL, SPINT1, PRELID1, CDH2, TCEAL7, PDIA3, FBXL5, LEPROT, SMARCA1, BEX2, RPA3, CNPY2, APLP2, TYRO3, MRC2, DDRGK1, TRMT112, SNRPE, SOX10, NHERF2, ADAMTS9, AIFM1, LAMC1, NPC2, LHX1, CNTN2, ANAPC16, SYT11, SSB, SLC37A4, CPEB4, RPS25, PRDX1, ALDH1A1, DCC, HSPB2, SELENOW, RHOBTB1, KREMEN2, ARPC5, IRX1, LAMTOR2, PNN, FBLN1, SERINC5, NDUFB2, NOTCH2, GNAI2, CSDE1, CTSB, ASPM, RBBP4, RNPS1, PLEKHA1, PTMS, KDELR2, TMEM167A, NUDT14, TM7SF2, ATP2A1, BNIP3, H3-3A, ACTN4, POU3F3, HIPK2, PODXL, PABPC1, SMARCA5, ISLR, SERF2, KLF6, COL6A3, KCTD12, SEMA6A, DDOST, CELF1, NTRK2, HES6, SNRPG, CAST, RPL12, CDKN3, MT-CO2, MRLN, LGALS1, TRAPPC1, SOX9, TNMD
Column: 41467_2019_13382_MOESM13_ESM.xlsx-ST14_d293251_res1_celltype_mapp-Unnamed_6
Caption: had largely similar cell populations as in D29 organoids (Supplementary Fig. 21, Supplementary Data **10**)  Supplementary Data 10

Genes (54): ODAM, CDX2, HOPX, RGS4, COLEC10, GATA4, CDH5, TM4SF1, ESM1, PAX3, RXRG, BMP10, HEY1, FOXP2, WNT1, DMBX1, NKX2-5, MYO3B, TBX3, HNF4A, HNF1B, POU4F1, PAPLN, PAX6, FCN3, FOXF1, COL2A1, ALOX15, SST, DRD4, NODAL, HAND2, MAP2, KLF5, SNAI2, NR2F2, PLVAP, SOX1, PDGFRA, CDH9, ABCA4, ZBTB16, SDC2, LMX1A, NR2F1, LEFTY1, TRPM8, IL6ST, FOXA2, HAND1, OLFM3, LEFTY2, NOS2, EOMES
Column: 41467_2019_13382_MOESM8_ESM.xlsx-ST8_germlayer_signatures-Supplementary_Data_5_Table_of_germ_layer_signatures
Caption: we scored organoids using known transcriptional signatures for the three germ layers (Supplementary Data **5**)  Supplementary Data 5

Genes (1794): UBIAD1, SDC2, HEY1, TUBB2B, CYB5A, ESM1, EPCAM, VPS29, TUBB, HNRNPDL, RAB11B, VAMP2, FABP3, ALKBH7, POLR1D, CAMKK2, LIN7A, MANF, EMP3, RPS3A, PRR13, MFAP2, OSTF1, PTTG1, ABRACL, GPBP1, KLHL13, ISG15, RNASE1, RNF175, UBA1, PRR5L, SFPQ, GSTA4, AKAP9, RPS16, NAPA, MPLKIP, RPS6KA2, ANKRD36C, RGL1, ADA, CA2, KRT8, PGP, GM2A, AP2S1, PDLIM5, SEMA5A, TBCB, BLOC1S1, LMNB1, FSTL1, EGFL7, RPS24, ATP5F1D, ARHGAP11A, MAP1B, RBPMS, GNG5, IGF1R, ANKRD11, FUS, NUSAP1, BRPF3, BRK1, HPS6, ARHGEF5, CEBPD, RPS15, CLU, CITED1, CSNK1G2, ERP29, TMEM178A, N4BP2L2, HOXB9, SEC24B, CAVIN1, YWHAE, MGLL, MAN1A1, HELLS, IRF2BP2, SSR4, HOOK2, SON, PSAP, NDFIP1, RASGRF2, OCIAD2, KLHL25, SLC25A6, SRSF2, PLXNA1, LIPC, SPC25, RPL15, PSMA4, ZYX, BIRC5, HS3ST3B1, IDH2, RRM2, SZT2, CEP19, DMKN, NDUFS4, RPL3, ZKSCAN1, PSENEN, SERPINB2, PRDX4, PON2, PRKDC, SGCE, EIF3G, RNASEH2A, TMEM123, POMP, COMMD6, PSMB4, RC3H2, ERG28, IRX3, TTC3, CBX1, SEC62, CLNS1A, TRAPPC9, ZFP36L1, MORF4L1, LAYN, HOXB6, PSRC1, RBP1, TOP1, RPS10, CCDC88C, RACK1, TMC7, MTRFR, DCTN3, GDAP1, UQCR11, SSRP1, KTN1, AKAP12, PDLIM2, RPL21, ZSWIM8, MYO1C, RPL27, BRF1, CDK1, PHACTR1, ECT2, NCOA3, B2M, ADCY4, FABP5, MFAP4, ZNF770, SUMO2, COL6A6, COX20, SEC61G, WFDC2, TCEAL4, RPL27A, ANKRD13C, HES1, SRP9, HMGN2, CENPW, MKI67, KLHL4, BNC2, NDRG4, ITGB1, MAFB, TMSB15A, TUFM, EFHD2, EIF1, VPS18, DUSP3, CLMP, RAD23A, RPLP1, COMMD9, CSRP1, MLEC, XKR8, PBK, RBX1, GAB1, EEF1B2, PRELID1, COL2A1, MSRB1, PLA2G4C, TXNIP, RCN1, ITPR1, ADGRL4, RPL24, NIP7, RPL5, MYEF2, ACTR3, ZNF513, RAN, MARCKSL1, RPS8, SLC16A1, EID1, GABBR1, NDUFA6, HNRNPAB, RPL31, PLEKHA1, MLST8, CHEK1, PCMT1, SRRD, PKDCC, HMGXB4, PHF19, HMGA1, VPS28, CANX, NPC2, SH3PXD2B, SMC2, FBXO31, CCDC167, LDLRAD3, CDCA7L, CKAP5, DKK1, POMGNT2, TPBG, CNN3, RGS5, BASP1, GPC3, DUSP6, HNF1B, NEDD8, TUT7, CD276, SIVA1, VCP, TMEM258, MPI, VRK1, EIF3A, RIPK2, S100A16, TPM1, LCLAT1, SSBP3, RPSA, ASPSCR1, SF3B5, MYH10, DYNLL1, MYC, ZFAND6, GTF2I, ELL, COPB1, RREB1, ZNF611, SOX11, PRDX6, HSP90AA1, SLC61A1, IMPA1, STARD13, UFC1, SAC3D1, IL13RA1, LMO4, UQCRH, TMEM230, TMEM167A, NOP10, COX7A2L, SSNA1, COX6A1, LITAF, KDM3A, SRSF9, PSMB5, LXN, RHOQ, FDFT1, RPS27L, TMCO6, MZT2A, CENPH, RPS27A, GYPC, LAMTOR4, ZNF25, TESC, CD151, FURIN, MIER2, CLIC1, ZEB2, GOLIM4, GNG11, ADAMTS7, WTAP, CHRNA3, NUDCD2, DYNC1LI2, STK32C, RAB27A, SF1, ARHGAP29, SNRPG, PDCD5, ADAM9, TTC13, ARPIN, RPL4, OAF, C6orf52, CCNT1, ETS1, CHCHD2, JOSD1, COPE, ZKSCAN8, C1orf74, MECOM, CSTB, TROAP, TPI1, NT5C, PPIB, PPP1R14C, SESN2, ZNF597, PKM, ZDHHC12, GPX1, RTN4R, MRPL51, TSPAN5, NUCKS1, SELENOW, SH3BGRL3, SHISA3, C1QTNF4, TSNAX, FOXC2, TOP2A, PMF1, PDIA3, HMGN1, PTMS, MBD6, RPL18A, BBC3, GTF2A1, COL1A2, TRIM3, AKIRIN1, VAMP8, LIFR, SNRPC, BNIP3, HLA-A, SRSF10, USP1, RBM39, RPRD1B, OCIAD1, ARL6IP1, CTSD, TMEM97, UBE2T, SACK1H, PPP1R3F, LDHB, SNRPF, ANXA2, PRRT1, ACAT2, PRRC2C, H3-3B, CCNB2, AEN, CKAP2, PTN, DUT, BLTP2, DSP, OSBPL2, APLP2, ZWINT, IDUA, SNRPE, ARL5A, SRP14, SYNCRIP, ANXA7, SKP1, KCND2, CENPF, PRRG1, ZBTB38, MTMR3, TRMT1L, HSPA5, TMED4, HMGB2, HEATR5A, COA1, ANXA2R, AURKAIP1, SRC, DPPA4, BANF1, RBM10, UNC5B, PISD, IPO11, NOP14, ATP5MK, TMA7, CCDC34, MRI1, LLGL2, RNF185, BOD1, ODC1, LDOC1, TPRG1L, MT-ND2, C1orf216, TNPO1, DBF4, MRRF, BET1L, ATP1A1, NHP2, SNRNP25, COPS9, ATP1B1, ATL3, IFI16, NUF2, ATOX1, CD320, NSA2, H1-10, DDX21, CAPNS1, MRPL35, CETN2, VEZF1, HEPH, PCDH19, HSPD1, TRIP4, PDGFRA, NACA, APOE, MFHAS1, UTRN, EMC9, MARK3, DENND4A, PGAM1, CKAP4, GNL3, RIDA, ZNF35, CNIH4, ATXN7L3B, TMEM98, MAD2L2, TSC22D1, SSR2, CCDC47, LHX9, RDH10, CAMK2N1, IGFBP5, NUCLEOLIN, IGSF1, ESAM, MGST3, SLC40A1, OXA1L, KLF2, REEP4, MT-ND1, CDK2AP2, RPL14, PDGFRB, HSBP1, ERAL1, FRZB, PTPRA, MRPL40, DAB2IP, EDEM1, RPS21, DRC9, NDUFB4, LMAN2, EEF1A1, C12orf57, SIPA1, UBE2C, LSM7, SHISA2, TXNDC12, UCP2, CRABP2, RPL10A, HOXB7, WSB1, TMEM255B, ARMC5, GCSH, TRIB2, PPCS, IGFBP4, SLAIN2, MON1B, SPRY4, ZRANB3, MICALL1, NDUFA11, PQBP1, FOXS1, MT-ND6, IER5L, RPS20, BTD, ERGIC1, CCT5, HECW2, POLR2J, HLA-DMB, SDCBP, CHCHD6, RPP14, CD59, DPY19L1, RPL8, SULF2, SNX8, TCEAL8, DET1, RSL24D1, LAMTOR5, HARBI1, ATF5, PTGES3, YBX3, COA3, CAST, WDR86, DEPDC1, EEF2, JUN, TTYH1, EPHB4, STX6, DYSF, GTSE1, FLNA, TFIP11, ZNF16, KLHL21, XIAP, HMGB1, HP1BP3, STAB1, BUB3, HMGA2, GRK4, PTMA, CALM1, GSN, ENDOU, COL9A2, CEP152, HES4, UBXN1, SARAF, POLR2F, CHD9, CD52, IDI1, MAP2K2, HOXA7, ARL6IP4, DPPA2, TMEM183A, PRDX1, ABHD10, LAPTM4B, TSTD1, CENPV, FAU, ZNF823, CDH2, TPM4, QPRT, BEX2, TM7SF2, FHIP2A, ABHD4, GOLGA1, CAMLG, NUDT15, MYDGF, COX8A, FGD6, ILF2, DNAJA1, CENPM, RPS25, CALD1, MACROH2A1, BAZ2A, CDC20, SLC33A1, STRA6, CALM2, SH3BGRL, LIMD2, RPL18, CALR, ITPKB, POLR2J3, USP54, H2AX, RPL12, SLBP, ARHGAP24, TARBP1, GGH, UQCRB, CHID1, HSPB1, CLEC11A, EIF3H, ARHGAP39, CKAP2L, DDX17, RPL23, EIF2S3, CHD4, MEX3A, RAB6A, PRRT2, ATP5MJ, KGD4, NALF1, XBP1, VDAC3, GLIPR2, CMTM7, LSR, RPL29, AIF1L, KPNB1, COTL1, SORL1, SNCG, LYPD1, TCF4, UBE2N, RHNO1, STRBP, DHCR24, DDOST, SNX19, RAMP2, ANTXR2, MIS18BP1, CDH13, CSRP2, CNRIP1, PSMC3, USP51, RHOBTB2, SEMA4C, PABPC1, TMEM176B, KRI1, MAP4K3, CISD1, PLXND1, RPL38, PLAC1, ABHD14A, IFITM2, HIPK2, ZCCHC10, ADCK2, FAM219A, DYNLT1, CCNA2, SMAD1, TFPT, S100A6, SRSF3, TSPAN3, KITLG, SPCS2, DHFR, C21orf58, HINT1, STMN1, APRT, CSRNP2, GINS2, SMARCA4, ALPK3, CBX5, WT1, HSP90B1, TAF1, RANBP1, BCR, FRMD4B, GMNN, SAE1, ARHGAP4, ID3, NDUFB9, C5orf15, MAP1LC3A, FOXP1, SAT1, EZR, COX17, RIBC2, TRIM32, SMDT1, AGPS, GPAA1, KBTBD2, AP5Z1, IGF2, JPH3, JMJD6, TSPAN6, RPS6KA4, RPS2, SWAP70, RPL28, CDCA4, CSNK1G1, SEC14L1, SLC25A3, TEX30, PDGFB, FXYD6, NNAT, KRT18, JAG1, CYCS, NFKBIE, RNF26, JPT1, ZNF264, ITGA5, TSPAN12, FASN, APOC1, MAN1A2, STK10, RPS13, DDX59, NCAPG2, HMMR, UBE2D3, HDX, BCL2L12, CCNI, PDIA6, EPHA4, SLC25A5, NCAM1, SMC1A, TSPAN2, MSMB, CD9, MYBL2, ATP5MC3, ACSS2, KIF20B, EIF3K, GTF3C3, SERF2, CLDN5, PHPT1, DPF1, CEP55, WDR83OS, NEK2, MYH9, VPS33A, EIF4EBP1, TNFAIP2, VPS13C, RHOB, MAGED2, HMGCS1, NDUFB2, UXT, HNRNPD, HACD3, ARHGEF4, MED17, LSM4, POLR3K, AUTS2, RPS9, ZNF92, EDNRA, CHIC1, TOMM40, LSM2, CLTA, GJA4, EIF6, ALG2, BLOC1S5, KIF9, UBE3D, UHMK1, SRRM2, OAZ1, KIF4A, NPM1, PNISR, CTPS2, FBLN1, YWHAZ, ABHD17A, SMCO4, TRAPPC1, CDK4, EMC7, INSIG1, BACC1, SGO2, IER3IP1, SPP1, UQCRQ, GPBP1L1, PEG10, LBR, RPS19, GRAMD2B, HPRT1, DUSP7, SSU72, DUSP22, PCDH9, SOX9, MGST1, TYMS, NMRK1, RPL13, ATXN2L, TMEM14B, SPARC, SLC37A4, RPS15A, BBS2, TSC1, CDCA3, PLD3, RUSF1, FOXM1, EIF5A, ZNF614, CTSB, TOM1L2, TTC38, OPRL1, VPS16, NAA38, BCAP31, PDLIM7, MSI2, MIDEAS, IL3RA, PHIP, EFNB1, PAX2, RAD51AP1, SHROOM2, PSMB3, RABAC1, DNAJC9, TMEM88, YIPF3, JTB, POLR3A, MORF4L2, RPS7, ALDOA, ACTG1, MYCT1, SMC3, ZZEF1, COX7A2, RPL39L, ERGIC3, COL5A2, RPL32, PCBP2, SLTM, HEMK1, MT-CO2, LIMCH1, PRDM4, HSPE1, COL15A1, LACTB2, LSM3, TMED2, MND1, RPS26, COX6B1, ADI1, RNF31, SMARCA1, S100A13, MYL12A, CDC42, GAP43, ACTMAP, HMG20B, GPM6B, LOXL3, NR2F2, RPL11, RCL1, PIN4, SET, HEY2, EPHX4, VAMP5, HNRNPM, RPL35A, RELT, GGCT, CD63, RPL37, C12orf75, PARK7, ZYG11B, PLEKHO2, SPON1, ATP5PO, MIS18A, KRT19, POLD2, SLC25A40, VAV3, CADM1, ANAPC15, MIF, ANKRD13A, SQLE, H4C3, ZNF410, NDUFA5, H2AZ1, COL4A2, RPL9, EXOC3, COL4A1, TMTC3, IQGAP2, ATP5F1E, CCDC86, CLUH, PTGFRN, KIF5B, PTPRR, ETV4, HMGN3, HDGF, CDH5, MMAB, AKAP11, PLPP3, FASTKD5, NBDY, ATP5MF, DLGAP5, THSD7A, PRR11, CHAC2, SLC1A5, RAB3IP, FBN2, ZBTB34, CEP57L1, FILIP1, HOPX, PHLDA3, NME1, EBP, ATP5F1B, CRNKL1, RASSF3, MRS2, TAMM41, CHML, TOR1AIP1, RILP, LAMP1, GRPEL1, LHX1, TMEM160, DGKH, SMS, PHF14, SLC35B1, SNRPB2, HNRNPH3, AURKB, NR2F1, GTF2H5, PIGF, ZMYND8, TPR, CYBA, RPL7A, TMEM50A, MDK, RTN3, BACE1, POLR3C, SLIRP, ABCB7, PGAP6, NOTCH2, CTXN1, ARSA, DSTN, FKBP3, PXMP2, HNRNPA0, DDX39A, HSP90AB1, SOST, NAA50, HOXB8, HES6, ARHGAP18, RHOBTB3, TMSB10, DNASE1L1, FTH1, YWHAQ, NCBP3, RASGRP3, KNL1, UBA52, FOXK2, TMED10, PLK2, POLA1, CHCHD10, MMP28, LIMK2, LSM11, AKIP1, MZT1, ANP32E, CDKN1A, MLLT11, SEC61A1, CLIC4, MRPS15, C1orf54, RASIP1, DLGAP4, LIG1, PRKCA, CKB, GLRX5, HNRNPA2B1, PPIA, KHNYN, ACOT9, DHX32, SLC25A39, IFITM3, SLC7A6, NEU1, SRSF6, AP3S1, UBE2I, TGM2, MYO1E, FLRT3, POPDC3, HIKESHI, MGAT4B, DGKD, SND1, FEN1, PIMREG, CST3, ZMAT3, EIF4H, SETDB2, CNOT12, RBMX, NME4, ADD3, ZNF800, MAP1LC3B, BTG1, ASF1B, TK1, EMX2, EMID1, PFDN5, KDELR1, UBL5, MEIS2, PSMA7, ZNF808, ITGB5, TUBA1A, RPLP2, PGRMC1, PMEPA1, NR5A2, TIMM8B, TNRC6B, PFN1, KNSTRN, RHEB, H2AZ2, ATP5MC2, RPS6, MT-ND3, PPP1R12C, RRM1, ENO1, ARID5A, AP5M1, FAM162A, TNK2, PTPRS, DNAJC16, EMCN, SFRP2, NMNAT1, EIF3L, HOXA9, CHST1, PGM2L1, PRXL2A, NASP, PACS1, PDLIM1, EIF3F, LYAR, DTYMK, FBL, SNRPD3, FLT1, IL11RA, PARP1, CHCHD5, HIGD2A, CDCA8, PCBD1, ATP5MC1, DHX36, RAD21, DONSON, DCTPP1, RPS28, NADSYN1, ARHGEF3, NECTIN2, RPLP0, RPS29, TZMP1, UTP20, DEK, IGFBP7, DLG3, ST13, ECE1, SGO1, GSTP1, CNST, FAM114A2, SIAH2, RPL36AL, MICOS10, EZH1, SUPT16H, DRC12, MAD2L1, ATP5MG, IRX6, MZF1, CCDC85A, TRAK1, GNAS, TMPO, ZNF70, SPTBN2, METTL9, GLUL, CUL2, ANKIB1, ABCD1, LAT, KIF22, MTDH, NREP, TMEM205, RPL30, HMG20A, RPS3, TFE3, FADS2, CPXM1, SCD, TSC22D3, LTBP4, PNN, RPS4X, RPS23, OGA, HACD1, TXN, GPRC5C, SNRPD1, SKA2, CXCL12, COL6A2, MAB21L2, SMAGP, BAG3, KDR, ID1, PPP1CB, ANAPC16, CSNK2A1, LRRN3, PCOLCE, UTP25, RNF217, HOXA10, EPS8L1, PTTG1IP, S100A11, DNAJB11, RAB1A, NID2, ITM2B, SNRPD2, MSMO1, DNPEP, TSHZ1, TXNDC17, ATP6V1G1, CAMTA1, VPS37C, CIRBP, LIMD1, DDX31, ASXL1, PA2G4, UQCRFS1, CACHD1, PABPN1, SNRPB, EHD2, IFT20, TUBA1C, CLMN, RPL19, NUDC, SMTN, ATP6V0B, GALR2, RPA3, CITED2, TMEM59, EIF3D, RMI2, KLF11, IL6ST, APC, RPL26, VWF, STT3B, RNF10, INPP1, MDM4, RNF111, CNPY2, PPA1, RPN2, LPIN3, SH3RF3, HNRNPR, PCLAF, GUK1, GORAB, RALGPS1, TPT1, YBX1, BMP5, INTS6, RPS5, UBE2E3, RNF144A, PPDPF, APP, ADGRF5, C19orf53, DNAJC8, ZSWIM9, RASSF2, PDIA4, PDP1, JUNB, SSBP4, CPOX, TPGS1, VIM, CALM3, CCDC15, ANKS3, DNMT1, RRP12, UBXN4, EHMT1, TP53INP2, ARL6IP5, DDAH2, PECAM1, ZNF133, WDR77, PNRC1, COMMD4, NCOR1, PCDH18, SPA17, SERPINH1, GTPBP4, SPRED2, RTN4, GRK2, PLK1, LSM5, POLR2I, LGALS8, CDIP1, PSMA2, OGFOD2, GMPPB, FJX1, YWHAH, GSTO1, FIBIN, EMC10, ARMH3, TMBIM6, ERI1, CNBP, VPS11, CCNG1, JARID2, NRGN, PSIP1, PSMB6, TRMT112, ATP12A, PRDX2, AMIGO2, DVL3, RPL10, AURKA, MT-ATP6, PTGER2, TMED3, IGDCC3, HOOK1, RNF5, PAX8, MT-CO3, ACOT7, IGBP1, TOMM7, IGIP, DAD1, SELENOH, PLOD2, ID2, ITM2A, HOXB2, LGI2, SHARPIN, IGF2BP2, GRK5, TMEM106C, ICAM2, RBM34, CLCN3, MYL5, ITM2C, RPL23A, METTL13, POU3F3, ATP6V1E2, SOX17, NLE1, TRIOBP, TIMP1, TACC3, TRIM44, ZNF37A, POLR1G, PRH1, ZNF90, ANP32B, TUBG2, PRND, GMDS, FTL, GNA12, KDELR2, CENPU, RBM6, A2M, RBM8A, BCAM, ATRAID, CKS1B, CD164, RPP25, TMCO1, TIMM13, PHGDH, PERP, NSMAF, ZC3H13, PROS1, NOTCH4, SEC61B, NDC80, VAV2, SSBP1, NDUFA12, ILRUN, RBMS2, CD99, RPL36, ATRX, SLC25A16, ZNF324, TBCA, PWP1, TMEM120A, EIF3E, VRK2, PRC1, MPC2, GAPDH, PAQR4, NCOA4, COL13A1, RPS14, TM4SF18, NDUFC1, DNAJC5, DNAJC19, CLSPN, RAD23B, BAALC, ATP6AP2, H2AC14, NDUFS6, REXO1, RNASEH2B, RIPPLY1, FKBP1A, XPO5, HNRNPA1, MAPK8IP3, SMC4, ARL8A, GADD45G, FDPS, MT-CYB, ARPC3, HNRNPH1, MCM3, DIPK2B, COX7B, LY6E, LGALS1, KPNA2, GXYLT2, ZC3H15, NDRG1, RPL13A, CLEC16A, RPL36A, COX5A, ACTB, FADS1, TMEM132A, DBN1, ASPM, CCDC90B, MRPL28, MCM7, NSMF, FSD1, ASAH1, SOD1, HMOX1, SESN3, PPP1R21, NSD3, TPX2, COX5B, ENSA, CCT6A, DBI, MT-CO1, STAP2, COX4I1, TNS2, MTG2, TPM2, CHAF1A, PITX2, ANAPC11, PSMB1, FXYD5, UCHL1, SLC25A29, ZNF865, LDHA, ARHGEF28, DNAJB1, CPNE2, BSG, EIF4A2, SUSD6, RPL37A, KLF6, NDUFS5, RCN2, HMGB3, RDX, P4HB, FAM76A, CTNNAL1, SVIP, HAUS4, KLK6, BTF3, SLC25A25, RPS12, SPINT2, PDIA5, CPE, LRSAM1, ORC6, RPL17, ZNF254, TUBB4B, SMAP1, PCNA, SNAPC1, MDFI, BST2, MYLK, MOCS2, ATAD3B, SGCD, IQSEC1, GAL3ST3, LRPAP1, SINHCAF, RPS27, C11orf87, TMEM185A, RPL39, CARHSP1, PTPN12, ZNF266, FOXJ3, TEX261, VTA1, PSMB2, APOBEC3C, UQCC2, POP7, DOCK6, LAPTM4A, TXNL4A, ABCC1, FBXL4, TMSB4X, BEX1, CTDP1, POLR2L, KIFC1, NUDT1, SLC35F1, SRSF7, CDKN3, SDCBP2, CDKL3, MDM2, SRI, CENPK, SERTAD1, PIF1, NT5C3B, JAK2, DNPH1, ATP5ME, FSCN1, ARHGDIB, KIF2C, RPL35, CKS2, CD34, PRRX1, IER2, COPZ1, EXOSC8, ATP5PF, NABP1, WDR20, PHYKPL, RHBDF1, UVRAG, UBE2S, TBK1, SYNE2, TIPE1, ASH1L, ARL6IP6, GTF2A2, IL17RE, SLC2A3, TPP1, MT-ND5, MT-ND4, MXD3, NBPF15, PFAS, PODXL2, TECR, PSMC5, RPL7, SPRY1, ZFHX4, TGFBI, PRDM1, CCNB1, TMED9, ATP5PB, NDUFB5, SMPD1, MARCKS, ZBTB5, CALU, UBB, VCAN, PRMT1, SYAP1, SLC38A1, PLVAP, COX7C, MXRA8, CYSTM1, GALC, TRAPPC6A, UBC, CLDN7, CXADR, VKORC1, ABHD18, CCDC14, CEP70, MBP, TTLL5, WRN, C6orf120, FKBP2, TSLIG2, RPL22, CENPA, ELOB, KIF13A, RNF7, ROBO4, PPP1R1A, SPCS1, PSMD8, UQCR10, ITGA4, RPS11, NUTF2, NACA2, PDE10A, C1orf21, EIF3M, NRG3, CIAO3, SRD5A1, RPL6, USP12, ATP1B3, MVB12A, ARLN, CD24, IGFBP2, STING1, CLDN3, GPX4, RHOC, CENPE, PRR5, DOCK9, RPS17, EMP2, SDHD, SCAMP1, ST6GAL1, CCND1, APLN, RPS18, IKBKG, ECI2, SMIM7, CENPN, E4F1, CD47, RPL34, ACAA2, AGAP1, PNRC2, AGPAT2, SDF2L1, ERH, SCG5, HLX, KIF3C, OST4, ATP5IF1, RPL41, SUMF2, PYROXD2, MCC, RBM47, SH3BP1, PYURF, EBAG9, TUBA1B, CTNNB1, SOX4, LUC7L3, H3-3A, SH2D3C
Column: 41467_2019_13382_MOESM10_ESM.xlsx-ST10_D15_batchcorrected_celltyp-Unnamed_6
Caption: epithelial cells broadly expressing tubular progenitor markers (PAX2, LHX1; Supplementary Fig. 12A, Supplementary Data **7**)  Supplementary Data 7

Paper: PMC6884507 (part 1 of 4)
